Gene lists read by software from the paper's tables and supplementary files (Rummagene). Names were converted to human gene symbols, whatever the organism studied; row order is not kept.

Genes (84): AKT1, ALDH2, AR, ARHGEF12, ARNT, ATIC, ATRX, BCL10, BRAF, CANT1, CCDC6, CCND1, CDH1, CHEK2, CTNNB1, CXCR4, DNMT3A, ELL, ERCC2, ERCC3, ERCC4, ERCC5, EZH2, FANCA, FCGR2B, FGFR1, FGFR2, FGFR3, FGFR4, FH, FHIT, FLT3, FOXA1, FOXO1, GATA1, GMPS, HERPUD1, HNRNPA2B1, HOOK3, HRAS, IDH1, IDH2, KIT, LCK, LCP1, LMO2, MAFB, MET, MUC1, NCOA4, NFE2L2, NRAS, NTRK1, NTRK3, PAFAH1B2, PDGFRA, PER1, PHF6, PICALM, PIK3CA, PIK3R1, PPARG, PTEN, RAP1GDS1, RB1, RET, S100A7, SBDS, SDHC, SDHD, SMARCA4, STAT3, STK11, TAL1, TCEA1, TFEB, TFRC, TOP1, TP53, TSC1, TSC2, TSHR, WWTR1, XPC
Column: 42003_2023_5366_MOESM4_ESM.xlsx-Supplementary_Data_4-Unnamed_1
Caption: After consulting published articles8–**1**  Supplementary Data 1-16

Genes (157): A4GALT, ACTB, ACTC1, ACTG1, ACTN2, ADGRD1, ADGRG3, ALPK3, AMY1A, ANKRD2, APLN, ARRDC3, ATF3, ATG9B, ATP1A2, AVIL, BAALC, BASP1, C1QTNF5, C1QTNF6, CASQ1, CCN2, CD248, CDC42EP5, CDCA7, CHST12, CHST3, CNBP, CNN2, COL16A1, COL18A1, COL5A1, COL8A2, CRABP1, CRIP1, CRLF1, CSPG4, CTH, CTRB1, DAGLA, DDIT3, DIRAS2, DNASE1L3, EDN1, EFEMP2, ELAC1, EPHA1, ERO1A, ESD, ESRRB, F2, FAH, FBLIM1, FKBP10, FKBP11, FNDC5, FSTL3, GALNT6, GAMT, GCLC, GJD4, GLRX, GPER1, GSTM1, GSTT1, H2BC21, HELQ, HERC3, IFIT1, IGFBP2, IGSF8, IL2RB, IL4R, INAVA, IRAG1, KCNH2, KIFC3, KLC3, KLHL24, LAMB3, LGALS1, LGALSL, LIMK1, LMOD3, LTBP2, LZTS1, MACC1, MAN2A2, MAP6, MDP1, MGME1, MTNR1A, MTNR1B, MYH6, MYH7, MYL12A, NAMPT, NKD2, NPAS4, NPPB, NPR3, NUAK1, OSBP2, OSR1, PADI2, PALM2AKAP2, PCOLCE, PKHD1, POLD4, PORCN, PRAF2, PRELP, PRKAA2, PTGIR, PTPRB, PVALB, R3HDML, RANBP6, RGCC, RUNDC3A, SEC61B, SERPINE1, SERPINF1, SIRT1, SLC30A1, SLC5A3, SNAI1, SOD3, SRXN1, SUSD5, SYN1, TFRC, TGFB1I1, THBS1, TIGIT, TIMP1, TMA16, TMED3, TMEM119, TMEM200A, TMIE, TNFRSF19, TNNI3, TPST2, TRIB2, TRIB3, TTC14, TUBA1B, TUBA1C, VGLL2, WARS1, WNT10A, ZKSCAN8, ZNF3, ZNF521, ZNF629, ZYX
Column: 42003_2023_5366_MOESM4_ESM.xlsx-Supplementary_Data_9-Gene_Symbol
Caption: After consulting published articles8–**1**  Supplementary Data 1-16

Genes (97): ABLIM2, ACAA2, ACSBG1, ACYP1, ADAMTSL2, ADGRL1, ALDH9A1, ANGPTL4, ANXA8, ART1, ASB2, ASPN, ATP9A, CARD14, CCDC137, CCN3, CCNE2, CD34, CHAC1, CHAF1B, CLDN2, CLDND1, CNR1, COLEC10, COX6A2, CPT1A, CYP1B1, CYP26B1, DBP, DEPP1, DHRS7C, DHRS9, DNAJB13, DPT, ERRFI1, F3, FAM13A, FBXL3, FBXO5, FBXW7, FGF21, FGFBP1, FLVCR1, FST, GALNT6, GBP4, GBP6, GDNF, GEMIN8, GLIPR1, GTSE1, HID1, L1CAM, LIPE, LOXL2, LPL, LYPD6, MCM3, MT-ATP8, MT-CO3, MT-CYB, MT-ND3, MT-ND5, MYBL1, MYBPC2, MYLIP, NANOS1, NGF, OLFML2A, OMD, OPN3, PCK2, PDE1B, PDK4, PER2, PER3, PPARG, PRKAG3, PSPH, PTN, PYCR1, RAB3IL1, SLC27A1, SLC2A12, SLC7A5, SMIM5, TCEAL7, TMEM121, TMPRSS11B, TRIB2, TSKU, UCP2, WT1, XAF1, XIRP2, ZNF346, ZNF420
Column: 42003_2023_5366_MOESM4_ESM.xlsx-Supplementary_Data_13-Unnamed_13
Caption: After consulting published articles8–**1**  Supplementary Data 1-16

Paper: PMC10518016
